Gene lists read by software from the paper's tables and supplementary files (Rummagene). Names were converted to human gene symbols, whatever the organism studied; row order is not kept.

Genes (2364): A2ML1 AADACL2 AAMP AASS ABCA12 ABCC1 ABCD3 ABCF1 ABHD17B ABHD17C ABHD5 ABI1 ABITRAM ABLIM1 ABRACL ACAA2 ACAD8 ACAD9 ACADM ACAT2 ACER1 ACLY ACOT13 ACOX1 ACOX3 ACP1 ACP3 ACP5 ACP7 ACRV1 ACSL1 ACTR1A ACTR2 ACTR3 ACTR6 ADA2 ADAM23 ADAM9 ADAMDEC1 ADAP1 ADAP2 ADGRL2 ADH7 ADIPOR1 ADIPOR2 ADK ADRM1 AEN AFAP1L2 AFDN AFF4 AGA AGPAT5 AGTRAP AHCY AHI1 AIF1 AIG1 AIM2 AK2 AKAP13 AKIRIN2 AKR1B10 AKR1B15 AKR1C2 AKT1S1 AKTIP ALAS1 ALDH1A1 ALDH1A3 ALDH3B2 ALDH5A1 ALDH7A1 ALDOA ALG14 ALG8 ALOX12B ALOX5AP ALOXE3 AMD1 AMMECR1 AMN1 AMPD3 ANGPTL4 ANK3 ANKRD22 ANKRD54 ANO10 ANO8 ANP32B ANXA1 ANXA3 ANXA9 AOPEP AP1M2 AP1S3 AP2S1 AP3B1 AP4B1 AP5M1 APEX2 APIP APOBEC3A APOBEC3B APOL1 APOL2 APOL4 APOL6 APPL1 APPL2 ARAP2 ARF3 ARF4 ARG1 ARG2 ARHGAP23 ARHGAP32 ARID1A ARID5B ARL1 ARL11 ARL5A ARL8B ARLN ARMH3 ARPC1A ARPC3 ARPC4 ARRDC1 ARRDC4 ARSF ASAP3 ASL ASNSD1 ASPG ASPRV1 ASTN2 ATF4 ATF6 ATG13 ATG2A ATG3 ATG5 ATG7 ATG9B ATOSA ATOX1 ATP10B ATP12A ATP13A3 ATP13A4 ATP1B1 ATP2C1 ATP5F1A ATP5F1B ATP5F1C ATP5F1E ATP5MC2 ATP5MC3 ATP5MF-PTCD1 ATP5MG ATP5MJ ATP5MK ATP5PB ATP5PD ATP5PF ATP5PO ATP6AP2 ATP6V0B ATP6V0C ATP6V1A ATP6V1C2 ATP6V1D ATP6V1E1 ATP6V1F ATP6V1G1 ATP6V1H ATXN7L1 AZGP1 B3GNT5 B9D1 BBIP1 BBLN BBS7 BCL10 BCL2A1 BCL2L1 BCL3 BDH1 BDKRB2 BDNF BET1 BEX3 BICDL2 BIRC3 BLMH BLNK BLOC1S2 BLVRB BLZF1 BMAL2 BMPER BMPR1B BNIP1 BNIP3 BNIP3L BOLA3 BORA BORCS6 BPIFC BRCC3 BRD7 BRIX1 BRK1 BSDC1 BTBD10 BTBD3 BTD BTF3 BTF3L4 BUD31 BZW1 BZW2 C10orf90 C12orf56 C14orf119 C15orf62 C17orf67 C19orf53 C1orf116 C1orf54 C3orf70 C6orf132 C6orf15 C6orf62 C7orf57 C8orf76 C9 C9orf85 CACNB4 CACYBP CALM3 CALML3 CALML5 CALR CAMK2D CAMP CAMTA1 CANX CAP1 CAPN1 CAPZA1 CARD14 CARD18 CARD6 CARHSP1 CASP1 CASP10 CASP14 CASP4 CASP5 CASP7 CASP8 CAST CBFB CBLL1 CBX2 CBX3 CCAR1 CCDC142 CCDC149 CCDC167 CCDC186 CCDC25 CCDC30 CCDC43 CCDC51 CCDC69 CCDC85C CCDC9 CCDC9B CCL20 CCL3 CCL4 CCL8 CCNB1 CCNC CCNF CCNG2 CCNH CCT2 CCT3 CCT5 CCT7 CCT8 CD164 CD2 CD24 CD274 CD2AP CD36 CD3G CD48 CD55 CD68 CD83 CDC123 CDC37 CDC42 CDC42SE1 CDC45 CDC50A CDC50B CDC6 CDH26 CDH3 CDK1 CDK5RAP2 CDK7 CDKL3 CDKN3 CDSN CEACAM5 CEACAM6 CEBPG CENPE CENPN CENPO CEP41 CERS3 CES2 CES5A CETN2 CFAP45 CFB CFLAR CH25H CHAC1 CHAC2 CHCHD1 CHCHD4 CHCHD5 CHCHD6 CHCHD7 CHI3L1 CHI3L2 CHMP1B CHMP2B CHMP5 CHORDC1 CHRNA9 CIAO1 CIAO2A CIAO2B CIAPIN1 CITED2 CITED4 CKAP4 CKS2 CLCA2 CLCN3 CLDN12 CLDN17 CLDN7 CLEC2D CLEC5A CLEC7A CLINT1 CLIP1 CLK1 CLN8 CLPX CMAS CMKLR2 CMPK1 CNDP2 CNEP1R1 CNFN CNGB1 CNIH1 CNIH4 CNN3 CNNM4 CNOT1 CNOT11 CNOT6 CNST COA1 COA4 COA6 COG6 COL16A1 COMMD1 COMMD7 COPA COPB1 COPB2 COPS2 COPS3 COPS5 COPZ1 COQ10B COTL1 COX16 COX17 COX20 COX4I1 COX5B COX6A1 COX6B1 COX6C COX7A2 COX7B COX7C COX8A COXFA4 COXFA4L3 CPA2 CPA4 CPEB4 CPED1 CPM CPNE5 CPPED1 CPT1C CRABP2 CRADD CRCT1 CREB5 CREBZF CREG1 CRIPT CRISP3 CROT CRYL1 CSF1R CSK CSNK1A1 CSNK1E CSNK2B CSRNP1 CST3 CST7 CSTA CSTB CTH CTNNBIP1 CTNND1 CTNS CTSA CTSB CTSC CTSD CTSL CUL2 CUL3 CUL4B CWC15 CWC27 CWH43 CXCL1 CXCL11 CXCL13 CXCL17 CXCL8 CXCR2 CXCR4 CYB5A CYB5R2 CYB5R4 CYBB CYCS CYLD CYP27C1 CYP2C18 CYP2E1 CYP4F2 CYP4F22 CYP4F8 DAGLB DAPP1 DARS1 DBI DCAF13 DCAF8 DCPH1 DCTN5 DCTN6 DCUN1D1 DCUN1D3 DDAH2 DDOST DDX18 DDX21 DDX39A DDX3X DDX46 DDX52 DDX54 DDX6 DDX60 DDX60L DEDD2 DEFB1 DEFB4A DENND2D DENND3 DENR DEPDC1B DERA DERL1 DERL2 DFFA DHCR7 DHRS1 DHRS7 DHRS9 DIO2 DKC1 DLD DLG3 DMKN DNAJA1 DNAJA2 DNAJB1 DNAJB11 DNAJB6 DNAJC15 DNAJC5 DNAJC7 DNASE1L2 DNASE1L3 DNHD1 DNPEP DNTTIP2 DOCK8 DOCK9 DOP1B DPCD DPH3 DRG1 DSC1 DSC2 DSG3 DTX3L DUOX1 DUOXA1 DUOXA2 DUSP11 DUSP14 DUSP18 DUSP2 DUSP3 DUSP5 DUSP6 DYNC1I2 DYNLT1 DYNLT3 DYRK4 EBNA1BP2 EBP ECE2 ECHDC1 EDARADD EDEM1 EDEM3 EDF1 EEF1B2 EEF1E1 EEF1G EFCAB14 EFHC2 EGLN3 EGR1 EGR3 EHD1 EHD4 EHF EI24 EIF2B1 EIF2S1 EIF2S2 EIF3A EIF3D EIF3I EIF3J EIF3K EIF4A1 EIF4A3 EIF4E EIF4E2 EIF4G2 EIF4G3 EIF4H EIF5 EIF5A EIF5B EIF6 ELF3 ELF5 ELK3 ELL2 ELMOD2 ELOB ELOC ELOVL1 ELOVL4 ELOVL7 ELP5 ELP6 EMB EMC2 EMC3 EMG1 ENDOU ENKUR ENO1 ENSA ENTPD7 ENY2 EOLA2 EPB41L3 EPB41L5 EPGN EPHA4 EPHX2 EPHX3 EPN3 EPRS1 EPS8L1 ERBB3 ERC2 ERCC1 EREG ERH ERO1A ERP27 ERP44 ERV3-1 ESPL1 ESRP1 ESRP2 ESYT3 ETFA ETFDH ETHE1 EVL EXOC3 EXOSC3 EXOSC4 EYA2 FAAH2 FABP5 FADS6 FAM107B FAM110C FAM135A FAM151B FAM162A FAM193B FAM25A FAM32A FAM3D FAM43A FAM43B FARS2 FASTKD1 FAXDC2 FBRSL1 FBXO22 FBXO4 FBXO45 FBXO46 FBXW11 FCGR2A FCGR3A FCHO2 FCHSD1 FDFT1 FDPS FEM1C FETUB FFAR2 FGFBP1 FGFR1OP2 FH FIRRM FKBP15 FKBP2 FKBP3 FKBP9 FKBPL FLG FLRT3 FLVCR2 FMO2 FNBP1 FNDC3A FNTA FOSB FOSL1 FOSL2 FOXRED2 FPR1 FPR3 FRMD6 FRMD8 FRMPD1 FTSJ1 FUNDC2 FUOM FURIN FUS FUT2 FUT3 FXN FXYD5 FYB1 FYTTD1 G3BP1 G6PD GABARAP GABARAPL2 GABPA GABRA4 GALE GALNT6 GAPDH GART GAS7 GATB GBA1 GBA2 GBP1 GBP2 GBP3 GBP4 GBP6 GCH1 GCNT4 GDA GDAP2 GDE1 GDPD3 GEMIN2 GEMIN6 GFOD2 GFRA1 GGCT GGCX GGH GHITM GID8 GINS3 GJA1 GJB2 GJB6 GK GLA GLB1L3 GLRX GLT8D2 GLTP GLUL GM2A GNA15 GNAI3 GNG5 GNL2 GNL3 GNLY GNPNAT1 GOLGA4 GOLGA7B GOLT1B GON7 GORASP2 GOSR2 GOT1 GOT2 GPAT4 GPATCH4 GPCPD1 GPLD1 GPR107 GPR137B GPR15LG GPR183 GPR68 GPR87 GPSM1 GPT2 GPX2 GPX3 GRAMD1C GRAMD2B GRHL1 GRHL3 GRPEL1 GRPEL2 GSDMA GSTA4 GSTM4 GSTP1 GSTZ1 GTF2E1 GTF2H1 GTF2IRD1 GTF3C6 GTPBP2 GTPBP4 GUCY2C GYG1 GYS1 GZMA GZMB H1-0 H1-1 H2AC6 H2AJ H2AX H2AZ1 H2BC11 H2BC18 H2BC5 H2BC9 H4C16 HADHB HAL HAPSTR1 HARS1 HARS2 HAS3 HAUS7 HAX1 HBEGF HBG2 HCAR2 HCAR3 HCCS HDAC1 HDAC2 HDDC2 HEATR5A HEPHL1 HERC4 HERC6 HIF1A HIGD1A HIKESHI HILPDA HIP1R HJURP HK2 HM13 HMGCR HMGCS1 HMGN5 HMMR HMOX1 HMOX2 HNRNPA2B1 HNRNPA3 HNRNPF HNRNPH2 HNRNPL HOMER2 HOXD11 HPGD HPS5 HPSE HR HSBP1 HSCB HSD17B2 HSD17B4 HSDL2 HSP90B1 HSPA13 HSPA14 HSPA4L HSPA5 HSPA8 HSPA9 HSPB8 HSPBP1 HSPD1 HSPE1-MOB4 HTR3A HUS1 HYAL4 HYLS1 HYPK ID1 IDE IDH1 IDH3A IDO1 IER2 IER3IP1 IER5 IFFO2 IFI16 IFI27 IFI27L2 IFI44 IFI44L IFI6 IFIH1 IFIT1 IFIT3 IFITM1 IFITM10 IFNGR1 IFRD1 IGFL1 IK IKBKE IL13RA1 IL17A IL17F IL19 IL1B IL1R2 IL1RN IL22RA2 IL23A IL33 IL34 IL36A IL36B IL36G IL36R IL36RN IL4R IL7R ILF2 ILRUN IMMT INA INHBA INO80C INPP4B INTS13 IPPK IRAK1 IRF2BPL IRF7 ISG15 ISG20 ITGAE ITGAM ITGB5 ITPKC ITPRID1 IVL JMJD1C JMJD7 JMJD7-PLA2G4B JMY JPT1 JUNB JUP KARS1 KATNA1 KATNB1 KATNBL1 KBTBD2 KCNJ12 KCNJ15 KCNJ6 KCNK1 KCNK6 KCTD10 KCTD11 KCTD4 KCTD5 KCTD9 KDM5B KDSR KGD4 KIAA0513 KIAA0753 KIAA0930 KIF13B KIF1B KIF20B KIFC3 KLB KLHL18 KLK10 KLK11 KLK13 KLK5 KLK6 KLK7 KLK8 KLK9 KLRB1 KMT5A KNOP1 KNSTRN KPNA2 KPNA4 KPRP KRABD5 KREMEN1 KRT16 KRT17 KRT23 KRT37 KRT6A KRT6B KRT6C KRT7 KRT73 KRT75 KRT78 KRT79 KRT80 KRTDAP KYAT3 KYNU LAD1 LAIR2 LAMP2 LAMTOR2 LAMTOR5 LAP3 LARP1 LARP7 LAS1L LCE1B LCE1F LCE2A LCE3A LCE3C LCE3D LCE3E LCN2 LDHA LEO1 LEPR LEPROTL1 LGALS8 LGMN LIMS1 LINS1 LIPA LIPE LIPH LIPM LIPN LITAF LLPH LMAN1 LMAN1L LMNB2 LMO7 LNX1 LPAR6 LPCAT2 LPIN3 LPXN LRATD1 LRG1 LRP10 LRP11 LRR1 LRRC20 LRRC49 LRRC4C LRRC59 LRRC61 LRRC8A LRRC8B LRRFIP1 LSG1 LSM12 LSM5 LTB4R LTBR LTF LUC7L3 LY6G6C LYAR LYNX1 LYPD2 LYPD3 LYPD5 LYPLA1 LYRM1 LYSET LYSMD3 MACROH2A1 MAGOH MAGOHB MANF MANSC1 MAOA MAP1LC3A MAP2K2 MAP2K3 MAP3K5 MAP3K8 MAP3K9 MAPK13 MAPK6 MAPK8 MAPKAPK3 MARCHF5 MARCHF7 MARCO MAST4 MASTL MATR3 MB21D2 MBOAT2 MCEE MCFD2 MCL1 MCTS1 MCUR1 MDH1 ME1 MEAF6 MECOM MED18 MED20 MED23 MED31 MED8 MED9 MELK MEMO1 MESD METAP1 METTL2B METTL4 METTL8 MFAP1 MFHAS1 MFN1 MFSD11 MFSD2B MFSD6 MGST1 MIA2 MICOS10 MID1 MIEN1 MIER1 MINPP1 MIPEP MIS12 MITD1 MIX23 MKKS MLX MMADHC MMP12 MNMIP1 MOB2 MOB4 MORF4L2 MORN2 MOSPD1 MPC1 MPDU1 MPHOSPH10 MPHOSPH6 MPP7 MPRIP MPZL2 MPZL3 MROH6 MRPL13 MRPL14 MRPL15 MRPL17 MRPL19 MRPL20 MRPL21 MRPL22 MRPL27 MRPL30 MRPL32 MRPL35 MRPL36 MRPL39 MRPL42 MRPL46 MRPL47 MRPL50 MRPL51 MRPL52 MRPS10 MRPS11 MRPS12 MRPS15 MRPS16 MRPS18C MRPS22 MRPS25 MRPS28 MRPS33 MRPS35 MRPS7 MRRF MRS2 MSH3 MSL3 MSMP MSN MSRB1 MTCH2 MTF1 MTHFD2 MTO1 MTOR MTREX MUCL1 MX1 MX2 MXD1 MYCBP MYCBP2 MYCBPAP MYH9 MYL12B MYL5 MYO1E MYO5B MYO6 MYPN MYZAP MZT2B N4BP1 NAA10 NAA20 NAA38 NAA50 NABP1 NACA NADSYN1 NAE1 NAGK NAMPT NAPA NAPG NARF NARS1 NASP NAV3 NBAS NCBP1 NCCRP1 NCEH1 NCF2 NCK1 NCOA4 NCOA7 NDC80 NDEL1 NDP NDRG2 NDRG4 NDST1 NDUFA1 NDUFA10 NDUFA12 NDUFA13 NDUFA2 NDUFA6 NDUFA7 NDUFA9 NDUFAB1 NDUFAF2 NDUFAF4 NDUFAF5 NDUFB1 NDUFB2 NDUFB3 NDUFB4 NDUFB9 NDUFC1 NDUFC2-KCTD14 NDUFS4 NDUFS5 NDUFS6 NDUFV3 NEMF NES NEU2 NFASC NFE2 NFRKB NHP2 NIFK NIP7 NIPA2 NIPAL2 NIT2 NKG7 NLRP10 NLRX1 NME2 NMI NOAZFP NOD2 NOLC1 NOP10 NOP16 NOP56 NOP58 NPAP1 NPEPPS NPM1 NPR2 NR2F6 NRBF2 NRIP1 NSDHL NSF NSG1 NSRP1 NT5C NT5C3A NTHL1 NUBP1 NUCB2 NUDT2 NUDT4 NUDT5 NUP88 OAS1 OAS2 OAS3 OASL OCLN ODF2L ODR4 OLFM1 ORC4 ORMDL2 OSBP2 OSBPL1A OSER1 OSMR OSTC OSTF1 OTUB1 OTUB2 OVOL1 OXCT1 OXNAD1 P2RY11 P4HB PA2G4 PACC1 PADI1 PAEP PAIP2 PAK1IP1 PALLD PANK1 PAQR5 PAQR7 PARP12 PARP9 PARPBP PBX4 PCBD2 PCDH1 PCGF1 PCID2 PCLAF PCMT1 PCMTD2 PCNP PCNX3 PCSK6 PCYT1A PDCD10 PDCD5 PDCD6 PDCL PDCL3 PDGFA PDGFRA PDHA1 PDHB PDIA3 PDIA4 PDIA6 PDXK PDZD11 PDZK1IP1 PEBP4 PELI1 PET100 PEX11A PEX13 PEX2 PEX3 PFKFB2 PGAM1 PGAM2 PGAP2 PGD PGK1 PGLYRP3 PGLYRP4 PGM2 PGM3 PGRMC1 PHACTR4 PHB1 PHETA1 PHLDA2 PHTF2 PI3 PI4K2A PIGA PIGF PIGH PIGO PIGV PIK3C3 PIK3R2 PINX1 PIP5K1A PIR PITHD1 PITPNB PKP3 PLA2G2F PLA2G3 PLA2G4D PLA2G4E PLA2G7 PLAT PLAUR PLBD1 PLCD1 PLCD3 PLCG1 PLCG2 PLD2 PLEK PLEKHA2 PLEKHB2 PLEKHG1 PLGRKT PLIN5 PLPP5 PLRG1 PLS3 PLSCR1 PLXDC2 PML PMM2 PMVK PNLIPRP3 PNP PNPLA1 PNPLA8 PNPO PNRC2 PODNL1 POF1B POLB POLR1B POLR1H POLR2F POLR2H POLR3B POLR3G POMP PON1 PON2 PPARD PPDPF PPFIBP2 PPIA PPIB PPIC PPIF PPIG PPIL1 PPL PPP1CB PPP1R12C PPP1R14B PPP1R7 PPP2CA PPP2R1B PPP2R2C PPP2R5C PPP6C PPP6R1 PPT2 PRCP PRDM1 PRDX1 PRDX5 PRDX6 PRELID1 PRELID3B PREPL PRICKLE4 PRKCH PRKRIP1 PROCR PROM2 PRORP PRP4K PRPF40A PRR14L PRR9 PRRC1 PRRC2C PRRG4 PRSS22 PRSS27 PRSS3 PRSS53 PRSS8 PSENEN PSG2 PSG4 PSG7 PSMA1 PSMA2 PSMA3 PSMA4 PSMA5 PSMA6 PSMA7 PSMB1 PSMB10 PSMB2 PSMB3 PSMB4 PSMB5 PSMB6 PSMB7 PSMC1 PSMC2 PSMC3 PSMC4 PSMC5 PSMC6 PSMD1 PSMD10 PSMD11 PSMD12 PSMD13 PSMD14 PSMD2 PSMD3 PSMD6 PSMD7 PSMD8 PSME1 PSME2 PSME3IP1 PSORS1C2 PTAFR PTCD3 PTER PTGER3 PTGES3 PTP4A1 PTPN13 PTPN2 PTPN22 PTPN3 PTPRB PTPRD PTPRE PTRH2 PTS PUDP PUS3 PUSL1 PXMP4 PYCARD PYDC1 PYGL QPCT QSOX1 QTGAL R3HCC1L RAB10 RAB11A RAB18 RAB1A RAB24 RAB25 RAB27A RAB27B RAB31 RAB35 RAB38 RAB3IP RAB4A RAB5A RAB5IF RAB7A RABGEF1 RABGGTA RABIF RABL3 RAC2 RAD23B RAET1G RALGAPA2 RAMAC RAN RANBP10 RAPGEF4 RARS1 RASA4 RASAL1 RASSF1 RASSF5 RBBP6 RBIS RBM25 RBM3 RBM39 RBM41 RBM45 RBM47 RBM4B RBM8A RCBTB2 RCC1 RCOR1 RDH11 RDH12 RDH16 REEP4 RELCH REN RER1 RERE RESF1 RGS1 RGS10 RGS2 RGS20 RHCG RHEX RHOA RIDA RIGI RINT1 RIPK4 RIT1 RLIG1 RMDN1 RNASE7 RND1 RND3 RNF11 RNF111 RNF139 RNF149 RNF152 RNF170 RNF181 RNF2 RNF222 RNF223 RNF31 RPA1 RPE RPF1 RPF2 RPGR RPIA RPL10 RPL11 RPL13 RPL14 RPL15 RPL17 RPL21 RPL22 RPL23A RPL27 RPL27A RPL31 RPL34 RPL35A RPL36 RPL36A-HNRNPH2 RPL36AL RPL37 RPL41 RPL6 RPL7 RPL7A RPL7L1 RPLP0 RPN1 RPN2 RPP14 RPP40 RPRD1A RPS15 RPS15A RPS19 RPS21 RPS23 RPS27A RPS4X RPS5 RPS6KA4 RPS7 RPS8 RPTN RPUSD3 RRM1 RRP15 RSAD2 RSRC2 RSU1 RTCB RTN4 RTP4 RUFY1 RWDD4 S100A11 S100A12 S100A16 S100A2 S100A7 S100A7A S100A8 S100A9 S100P SACK1A SACK1B SACK1G SAMD15 SAMD9 SAMHD1 SAMSN1 SAR1A SAR1B SARNP SASS6 SBDS SBNO2 SBSN SCAMP1 SCAPER SCD SCEL SCFD1 SCLT1 SCLY SCNN1A SCNN1D SCO2 SDCBP2 SDF2 SDHA SDHAF2 SDHAF3 SDHB SDHD SDR16C5 SDR42E1 SDR9C7 SEC11C SEC14L1 SEC14L2 SEC22B SEC23B SEC31B SEC61B SEC61G SECISBP2L SEL1L SELENOF SELENOS SELENOT SEMA4D SERBP1 SERPINA1 SERPINA3 SERPINA9 SERPINB1 SERPINB13 SERPINB2 SERPINB3 SERPINB4 SERPINB6 SERPINB7 SERPINB8 SERPINB9 SERTAD1 SESN2 SET SETD3 SF3B3 SF3B5 SF3B6 SFN SFT2D2 SFXN4 SGK1 SGK2 SGSM3 SH2D4A SH3BGRL2 SH3BGRL3 SH3BP5L SH3KBP1 SH3PXD2A SHC1 SHC4 SHLD1 SHOC1 SHPK SIAH1 SIPA1L3 SIRAL1 SKA2 SKIC8 SLA SLAMF7 SLC10A6 SLC11A2 SLC15A1 SLC16A1 SLC16A10 SLC16A6 SLC16A7 SLC19A3 SLC23A2 SLC24A3 SLC25A12 SLC25A17 SLC25A25 SLC25A44 SLC25A5 SLC26A9 SLC27A4 SLC28A3 SLC30A6 SLC31A1 SLC31A2 SLC35A4 SLC35B1 SLC35D4 SLC37A2 SLC38A1 SLC39A11 SLC39A2 SLC39A6 SLC39A7 SLC3A2 SLC41A1 SLC4A11 SLC50A1 SLC5A1 SLC61A1 SLC6A11 SLC6A14 SLC71A1 SLC71A2 SLC7A11 SLC7A5 SLC7A8 SLIRP SLMAP SLPI SLURP1 SMAP1 SMARCAD1 SMDT1 SMIM12 SMIM14 SMIM29 SMIM5 SMOX SMPD1 SMPD3 SNAP29 SNRNP35 SNRPD1 SNRPD3 SNRPF SNRPG SNU13 SNX13 SNX20 SNX24 SNX3 SNX6 SNX9 SOD2 SORT1 SOWAHC SOX11 SOX7 SP1 SPA17 SPATA22 SPATA24 SPATA6L SPCS1 SPCS2 SPCS3 SPG11 SPHK1 SPINK5 SPINK6 SPINK7 SPINT1 SPIRE1 SPNS2 SPP1 SPPL2B SPRR1A SPRR1B SPRR2A SPRR2B SPRR2D SPRR2E SPRR2F SPRR2G SPRR3 SPRR4 SPRTN SPRYD4 SPRYD7 SPSB3 SPTBN5 SPTLC1 SPTLC2 SPTLC3 SPTSSA SPTSSB SPTY2D1 SQLE SQOR SRD5A3 SREK1 SREK1IP1 SRGN SRP19 SRP54 SRP68 SRP72 SRP9 SRPK1 SRPRB SRSF3 SRSF6 SRSF7 SRXN1 SS18 SS18L2 SSBP1 SSC4D SSNA1 SSR1 SSR3 SSU72 ST6GALNAC1 STAG2 STAM STAM2 STARD4 STAT1 STAT3 STAU2 STEAP1B STEAP3 STEAP4 STK38L STK4 STMP1 STN1 STPG1 STRN3 STS STT3B STX12 STX3 STX5 STXBP6 STYXL1 SUB1 SUCLA2 SUCLG1 SUCO SUGT1 SULT2B1 SUMO3 SUPT3H SUPT6H SURF4 SUSD6 SWI5 SYK SYNCRIP SYTL1 TAB1 TAF13 TAF15 TAGLN3 TALDO1 TANC1 TANGO6 TANK TAOK1 TARS1 TAX1BP3 TBC1D14 TBC1D23 TBC1D32 TBCA TBCD TBL1Y TBXAS1 TC2N TCAF2 TCEAL8 TCEAL9 TCN1 TCP1 TCP11L2 TDG TDP2 TEAD4 TEC TEFM TET2 TEX101 TEX2 TFB2M TFG TFPI TGDS TGFA TGFBR1 TGM1 TGM3 TGM5 TGM6 THAP9 THEM5 THEM6 THOC6 THRB TIAM1 TIE1 TIGAR TIMCC TIMM10 TIMM13 TIMM17A TIMM50 TIMM8A TIMM8B TIMMDC1 TINF2 TIPIN TIPRL TJP1 TJP2 TLE3 TM4SF1 TM4SF19 TM7SF2 TM9SF1 TMA7 TMBIM6 TMC1 TMC5 TMCC1 TMCO1 TMED10 TMED2 TMED3 TMED5 TMEM123 TMEM125 TMEM126A TMEM126B TMEM135 TMEM154 TMEM165 TMEM167A TMEM171 TMEM182 TMEM185B TMEM208 TMEM218 TMEM33 TMEM38B TMEM40 TMEM41A TMEM45A TMEM45B TMEM50A TMEM51 TMEM60 TMEM65 TMEM69 TMEM79 TMEM86A TMOD3 TMPRSS11D TMPRSS11F TMPRSS13 TMPRSS4 TNFAIP2 TNFAIP8 TNFSF10 TNIP1 TNIP3 TNPO1 TOLLIP TOM1 TOM1L1 TOMM22 TOMM34 TOMM5 TOP1 TOX4 TPBG TPD52 TPD52L1 TPD52L2 TPI1 TPM3 TPM4 TPMT TPRG1 TPRKB TPST2 TPT1 TPX2 TRA2B TRAF3IP2 TRAK1 TRAM1 TRAPPC13 TRAPPC2L TRAPPC3 TRAPPC6B TREM1 TREX2 TRIAP1 TRIM13 TRIM16 TRIM21 TRIM22 TRIM25 TRIM33 TRIM37 TRIM38 TRIM69 TRIOBP TRMT10A TRMT112 TRMT13 TRPS1 TRPT1 TRPV3 TRUB1 TSC22D2 TSFM TSLIG1 TSLIG3A TSN TSNAX TSPAN17 TSPAN6 TSPO TST TTC1 TTC22 TTC39A TTC39B TTC39C TTC9 TUBB2A TUBB6 TUBG1 TUG1 TUT7 TWF1 TXN TXNDC17 TXNDC5 TXNDC9 TXNL1 TXNL4B TXNRD1 TYMP TYRO3 TYW1 UACA UBA6 UBAP1 UBB UBC UBE2A UBE2D3 UBE2E1 UBE2E2 UBE2G1 UBE2G2 UBE2H UBE2I UBE2J2 UBE2K UBE2L3 UBE2L6 UBE2M UBE2N UBE2T UBE2V2 UBL3 UBL5 UBLCP1 UBR4 UCHL3 UCK2 UEVLD UFD1 UFM1 UGCG UGP2 UGT1A7 UGT1A8 UMPS UNC93A UNK UPF2 UPF3B UPP1 UQCR10 UQCR11 UQCRB UQCRC2 UQCRFS1 UQCRH UQCRQ USO1 USP18 USP2 USP3 USP38 USP8 UTP11 UTP14A UTP15 UTP3 UTP4 UTP6 UXS1 VAPA VCF2 VCP VDAC1 VDAC2 VDAC3 VEGFA VMP1 VN1R2 VNN1 VPS25 VPS26A VPS37B VPS4B VRK2 VSIG10L VSNL1 VTA1 VTI1A VWA3A VWF WAC WARS1 WASHC3 WASL WDR1 WDR12 WDR20 WDR26 WDR33 WDR45 WDR53 WDR55 WFDC12 WFDC5 WHR1 WNT5A WRAP73 WTAP WWC1 WWTR1 XAF1 XDH XG XKRX XPNPEP3 XPO7 YBX3 YIF1B YIPF1 YKT6 YOD1 YWHAB YWHAZ ZBTB7C ZBTB8B ZC3H12A ZC3H13 ZC3H15 ZCCHC10 ZCCHC17 ZCCHC9 ZDHHC13 ZDHHC21 ZDHHC6 ZFAND2A ZFAND6 ZFP36 ZMPSTE24 ZNF101 ZNF133 ZNF185 ZNF217 ZNF24 ZNF267 ZNF410 ZNF426 ZNF473 ZNF561 ZNF562 ZNF589 ZNF607 ZNF662 ZNF710 ZNF763 ZNF770 ZNF800 ZNF813 ZNHIT3 ZSCAN31 ZSCAN5A ZSWIM4 ZWILCH
Column: srep22745-s3.xls-e-Unnamed_4
Caption: Supplementary dataset 2

Genes (165): AAMDC ABCA5 ACKR1 ADRB2 AKAP9 ANKRD33B ANKRD50 AP1B1 APOE ARHGEF26 ARL9 ASPA BGN BMPR2 BTBD16 BTC BTN3A1 C14orf132 CAB39L CAV1 CCDC14 CCDC146 CCND1 CDON CLDN8 CNTNAP3B COBL COL1A2 COL27A1 CRIM1 CRIP1 CTDSPL2 CXCL12 CXCL14 CYB561A3 CYBRD1 CYP39A1 DAAM1 DEPP1 DHX15 DLC1 ECM2 EDNRB EIF2A ELMO2 EMX2 EPB41L4B ESYT2 ETV7 EVI5 FAM107A FAM13A FAM156A FAR1 FBLN1 FGGY FKBP5 FXYD6-FXYD2 GAS1 GATA3 GLT8D2 GPRC5C HELZ HMGB1 HPGDS HSD11B1 IFT80 IL11RA IL17RE INSYN2A ISLR JAM3 KCNMB4 KCTD12 KIT KLF9 KLK1 KMT2C KRT31 KRT77 LAMA3 LAMC2 LCE5A LGI4 LRP4 LRPPRC LSP1 LYPD6B LYRM7 MAGED1 MAMDC2 MCF2L MEGF6 MFAP4 MIA MITF MMP2 MXRA5 NDFIP2 NEDD9 NFIX NPHP4 NRN1 PAPLN PATJ PCM1 PDGFRA PDGFRB PHYHD1 PHYHIP PKD1 PLLP PLP1 PMP22 PPFIBP2 PPM1A PPM1M PPP1R3B PRELP PSCA RAB33B RAI14 RBPJ RCN3 RGMB RIN1 RLN2 SACK1E SAPCD1 SDC2 SERP1 SETD2 SGPL1 SLC35B2 SNX18 SORBS1 SOX6 SPOUT1 SPSB1 SYNE1 SYT8 TACC2 TCTN2 TGFBI THSD4 TIMP3 TNNT1 TNS1 TNS4 TPM2 TRPM7 TTC21B TTC38 TUT4 TYSND1 VGLL3 WEE1 WNT7B ZNF260 ZNF274 ZNF320 ZNF415 ZNF652 ZNF677 ZNF880
Column: srep22745-s3.xls-f-Unnamed_3
Caption: Supplementary dataset 2

Genes (319): AAMDC ABCA5 ABCC4 ABLIM1 ACKR1 ADGRD1 ADH1B ADRB2 AGR3 AKAP9 ANKFN1 ANKRD33B ANKRD50 ANXA8 AP1B1 APCDD1 APOD APOE ARHGEF26 ARL9 ASPA ATL1 ATP2B4 AUTS2 BCAR3 BCL11A BGN BMPR2 BTBD16 BTC BTN3A1 C10orf67 C11orf52 C14orf132 C3 C5orf46 CA12 CAB39L CAV1 CCDC14 CCDC146 CCDC57 CCL27 CCND1 CDHR1 CDON CERS6 CFAP300 CFH CHN2 CLDN1 CLDN8 CLEC2A CLEC3B CNTNAP3 CNTNAP3B COBL COL14A1 COL17A1 COL1A2 COL21A1 COL27A1 COLEC12 CRABP1 CRIM1 CRIP1 CTDSPL2 CXCL12 CXCL14 CYB561A3 CYBRD1 CYP39A1 DAAM1 DCN DEPP1 DHX15 DLC1 DMD DNAH14 ECM2 EDNRB EEF2K EGFR EIF2A ELMO2 ELOVL6 EMX2 EPB41L4B EPN2 ESYT2 ETV7 EVI5 EXPH5 EXT1 FAM107A FAM120B FAM13A FAM156A FAM76A FANCC FAR1 FBLN1 FGGY FHL1 FILIP1L FKBP5 FMOD FXYD6-FXYD2 FZD6 GAN GAS1 GATA3 GATAD2A GGT5 GJB4 GLT8D2 GPATCH8 GPRC5C H2BC12 HACD2 HBA2 HELZ HEXIM2 HMGB1 HOXC10 HPGDS HSD11B1 IFT80 IGFBP5 IGFL2 IL11RA IL17RE IL33 IL37 IMMP2L INSYN2A ISLR ITGAV ITM2A ITPKB ITPR2 JAM3 KCNJ5 KCNMB4 KCTD12 KIT KLF9 KLK1 KLRF2 KMT2C KRT2 KRT31 KRT5 KRT77 LAMA3 LAMB4 LAMC2 LAMTOR4 LCE5A LDLRAD3 LGI4 LMCD1 LMNA LONRF1 LRP4 LRPPRC LSAMP LSP1 LYPD6B LYRM7 LYST MAGED1 MAGI1 MAMDC2 MAML2 MAP4K3 MBNL1 MCF2L MEF2A MEGF6 MFAP4 MIA MINDY2 MIPEP MITF MMP2 MMP28 MOSPD2 MXRA5 NAALADL2 NCOA4 NDFIP2 NEBL NEDD9 NFIB NFIX NINJ1 NISCH NMD3 NPHP4 NR1D1 NR1I3 NRN1 NTM OGA OLFML3 ORAI1 PAMR1 PAPLN PARD3 PATJ PCM1 PDE4D PDE4DIP PDGFRA PDGFRB PHF3 PHYHD1 PHYHIP PKD1 PLLP PLP1 PLPP3 PMP22 POSTN PPFIBP2 PPM1A PPM1M PPP1R3B PRELP PSCA PSIP1 PSMD14 PTPN13 RAB30 RAB33B RAD51B RAI14 RB1CC1 RBPJ RCN3 REPS1 RETREG1 RFX3 RGMB RIN1 RLN2 ROBO1 SACK1E SAPCD1 SDC2 SELENOM SERP1 SERPINB7 SETD2 SGPL1 SH3D19 SH3KBP1 SLC35B2 SLC35F5 SLC9C1 SLCO3A1 SNCG SNX18 SORBS1 SOX5 SOX6 SPAG1 SPOUT1 SPSB1 SRGAP2 SRSF11 ST7L STXBP5 SYNE1 SYT8 TACC1 TACC2 TCTN2 TFIP11 TFPI TGFBI THSD4 TIMP3 TMEM116 TMEM144 TMEM45A TNFRSF19 TNNT1 TNS1 TNS4 TPM2 TPPP TRA2A TRPM7 TSC22D3 TTC21B TTC38 TUT4 TYSND1 UBE2E1 UGT3A2 USP31 VGLL3 WEE1 WNT7B ZBTB20 ZNF141 ZNF260 ZNF274 ZNF292 ZNF320 ZNF415 ZNF43 ZNF514 ZNF652 ZNF677 ZNF703 ZNF880
Column: srep22745-s3.xls-f-Unnamed_4
Caption: Supplementary dataset 2

Genes (11): FLRT3 LCE3E LRP11 PCBD2 RAET1G S100A12 S100A7 SPRR2A SPRR2B SPRR2D SPRR2G
Column: srep22745-s4.xls-b-Unnamed_4
Caption: Supplementary dataset 3

Genes (840): A2ML1 AASS ABCA12 ABCC1 ABCD3 ABHD17C ACAD8 ACP3 ACP5 ACP7 ACRV1 ACSL1 ADAM23 ADAMDEC1 ADAP1 ADAP2 ADGRL2 ADH7 ADIPOR1 AFAP1L2 AFDN AGTRAP AIF1 AIG1 AIM2 AKR1B10 AKR1B15 ALDH1A3 ALOX12B ALOXE3 AMPD3 ANGPTL4 ANK3 ANXA3 ANXA9 AP1S3 AP2S1 AP4B1 APIP APOBEC3A APOBEC3B APOL1 APOL2 APOL4 APOL6 ARAP2 ARG1 ARG2 ARHGAP32 ARL11 ARSF ASL ATG9B ATOSA ATP12A ATP13A4 ATP1B1 ATP2C1 ATP6V1H B3GNT5 B9D1 BCL2A1 BCL2L1 BDH1 BDKRB2 BDNF BLZF1 BORA BPIFC BTBD3 BTF3 C12orf56 C17orf67 C1orf54 C3orf70 C6orf132 C6orf15 C7orf57 CACNB4 CALML3 CAMP CAPN1 CARD14 CARD18 CARD6 CARHSP1 CASP1 CASP10 CASP5 CASP8 CCAR1 CCDC9 CCL20 CCL3 CCL4 CCL8 CCNB1 CD2 CD274 CD36 CD68 CDC42 CDC45 CDC50A CDC6 CDH26 CDH3 CDKN3 CEACAM5 CEACAM6 CEBPG CENPE CENPN CERS3 CFB CFLAR CH25H CHAC1 CHAC2 CHI3L1 CHI3L2 CHRNA9 CIAPIN1 CLCA2 CLCN3 CLDN17 CLDN7 CLEC7A CLIP1 CLPX CMAS CMKLR2 CNDP2 CNFN CNGB1 CNN3 CNNM4 CPA4 CPEB4 CPPED1 CPT1C CREBZF CREG1 CRISP3 CROT CSNK1A1 CST7 CSTA CTH CTNS CTSA CTSB CTSC CTSD CTSL CUL2 CWH43 CXCL1 CXCL11 CXCL13 CXCL17 CXCL8 CXCR2 CXCR4 CYB5R2 CYBB CYLD CYP2C18 CYP2E1 CYP4F2 CYP4F22 CYP4F8 DCTN5 DCUN1D1 DCUN1D3 DDAH2 DDX21 DDX60 DDX60L DEFB4A DEPDC1B DERL1 DHCR7 DHRS9 DIO2 DNAJB11 DNAJC15 DNASE1L2 DNASE1L3 DNPEP DOCK8 DOCK9 DOP1B DSC2 DTX3L DUSP18 ECHDC1 EEF1G EHF EIF2B1 EIF4E EIF4G3 EIF5B EIF6 ELF3 ELF5 ELK3 ELOVL4 ENDOU ENKUR ENTPD7 EPB41L3 EPB41L5 EPGN EPHA4 EPHX3 EPN3 EPS8L1 ERCC1 EREG ERO1A ERV3-1 ESPL1 ESYT3 ETHE1 EXOC3 EYA2 FABP5 FAM110C FAM43A FAM43B FASTKD1 FAXDC2 FBXO45 FBXW11 FCGR3A FCHO2 FCHSD1 FETUB FFAR2 FIRRM FKBP15 FKBP9 FKBPL FLVCR2 FMO2 FOSL1 FOSL2 FPR1 FPR3 FRMPD1 FURIN FUT2 FUT3 FXN FXYD5 G6PD GABPA GABRA4 GALE GALNT6 GART GBA1 GBA2 GBP1 GBP3 GBP4 GBP6 GDA GDPD3 GFOD2 GGH GID8 GJB2 GJB6 GK GLB1L3 GLUL GM2A GNPNAT1 GOLGA4 GPR137B GPR15LG GPR183 GPR68 GPSM1 GPX2 GPX3 GRAMD1C GRHL1 GSDMA GTF2E1 GTPBP2 GZMA GZMB H1-1 H2BC11 H2BC18 H2BC9 H4C16 HAL HAS3 HBEGF HCAR3 HDAC1 HEATR5A HEPHL1 HERC6 HJURP HK2 HM13 HMGCR HMGN5 HMMR HMOX1 HNRNPA3 HNRNPL HOXD11 HPSE HSD17B2 HSPA13 HSPA4L HSPA5 HTR3A HYAL4 ID1 IDH3A IDO1 IFI27 IFI44 IFI44L IFI6 IFIH1 IFIT1 IFIT3 IFITM1 IFITM10 IFRD1 IGFL1 IKBKE IL17A IL17F IL19 IL1B IL1RN IL22RA2 IL23A IL36A IL36B IL36G IL36RN IL4R IL7R INA INHBA INPP4B INTS13 IPPK IRF7 ISG15 ISG20 ITGAM ITPRID1 IVL JMJD7 JMJD7-PLA2G4B JMY JPT1 KATNB1 KCNJ15 KCTD4 KIAA0513 KIF20B KLK10 KLK11 KLK13 KLK6 KLK8 KLK9 KLRB1 KNSTRN KPNA2 KRT16 KRT17 KRT37 KRT6A KRT6B KRT6C KRT7 KRT73 KRT75 KRT78 KRT79 KRTDAP KYNU LAIR2 LAMP2 LARP1 LCE3A LCE3C LCE3D LCE3E LCN2 LINS1 LIPA LIPM LMO7 LNX1 LPXN LRATD1 LRG1 LRP10 LRRC20 LRRC61 LRRC8B LTF LYAR LYPD5 MANF MANSC1 MAP1LC3A MAPK6 MAPK8 MARCHF5 MAST4 MCL1 MCTS1 ME1 MECOM MELK MFHAS1 MFSD2B MGST1 MIA2 MID1 MIEN1 MINPP1 MMP12 MNMIP1 MPHOSPH10 MPHOSPH6 MPZL2 MRPL35 MRPL42 MRPS33 MRS2 MSH3 MTF1 MTO1 MUCL1 MX1 MX2 MXD1 MYL12B MYZAP N4BP1 NAA50 NABP1 NADSYN1 NAMPT NASP NAV3 NCCRP1 NCF2 NCK1 NCOA7 NDC80 NDP NDRG4 NDUFC1 NES NEU2 NIPA2 NLRP10 NLRX1 NOD2 NOP56 NPR2 NRBF2 NT5C3A NUDT4 OAS1 OAS2 OAS3 OASL OCLN OLFM1 OTUB2 P2RY11 P4HB PACC1 PADI1 PAEP PANK1 PAQR5 PARP9 PARPBP PCDH1 PCID2 PCLAF PDIA3 PDXK PFKFB2 PGAM2 PGAP2 PGD PGK1 PGLYRP4 PHACTR4 PI3 PI4K2A PIGA PIGO PIK3C3 PLA2G2F PLA2G3 PLA2G4D PLA2G4E PLA2G7 PLAT PLAUR PLBD1 PLCD1 PLCG1 PLCG2 PLD2 PLGRKT PLIN5 PLSCR1 PNLIPRP3 PNP PNPLA1 POLB POLR3G PON2 PPARD PPIF PPIG PPIL1 PPP1CB PPP2CA PPP2R1B PPT2 PRDM1 PRELID3B PROCR PRORP PRPF40A PRR9 PRSS22 PRSS27 PSG2 PSMA6 PSMB10 PSMB5 PSMC5 PSMD1 PSMD2 PSMD3 PTAFR PTPN22 PTPRB PTPRE PUSL1 PYDC1 PYGL QSOX1 R3HCC1L RAB24 RAB31 RAB4A RAB5A RAB5IF RAC2 RAET1G RASA4 RASAL1 RASSF1 RASSF5 RBBP6 RBM25 RBM47 RBM8A RCBTB2 RDH16 REEP4 RELCH RER1 RGS1 RGS20 RHCG RHEX RIDA RIGI RND1 RNF139 RNF2 RNF222 RNF223 RNF31 RPA1 RPIA RPL17 RPL34 RPL37 RPL7A RPRD1A RPS6KA4 RPTN RSAD2 RTN4 RTP4 S100A12 S100A2 S100A7 S100A7A S100A8 S100A9 S100P SACK1A SAMD15 SAMD9 SAMHD1 SAMSN1 SASS6 SCD SCLT1 SCLY SCNN1D SCO2 SDR42E1 SDR9C7 SEC11C SEC14L1 SEC14L2 SEC23B SEL1L SERPINA1 SERPINA3 SERPINA9 SERPINB1 SERPINB13 SERPINB3 SERPINB4 SERPINB7 SERPINB9 SESN2 SF3B3 SGK1 SGK2 SH2D4A SH3BGRL2 SH3KBP1 SHOC1 SIAH1 SLAMF7 SLC11A2 SLC15A1 SLC16A10 SLC16A6 SLC19A3 SLC25A44 SLC26A9 SLC28A3 SLC35A4 SLC35D4 SLC38A1 SLC39A6 SLC4A11 SLC5A1 SLC6A14 SLC71A1 SLC7A11 SLC7A5 SLC7A8 SMOX SMPD1 SMPD3 SNAP29 SNX13 SNX20 SOD2 SOX7 SPATA6L SPHK1 SPINK6 SPINK7 SPNS2 SPP1 SPRR1A SPRR1B SPRR2A SPRR2B SPRR2D SPRR2E SPRR2F SPRR2G SPRR3 SPRR4 SPTLC2 SRD5A3 SRGN SRP68 SRSF6 SRXN1 SS18 ST6GALNAC1 STARD4 STAT1 STAT3 STEAP1B STEAP3 STEAP4 STN1 STPG1 STS STXBP6 SUCO SUMO3 SURF4 SYK SYTL1 TAGLN3 TANGO6 TC2N TCAF2 TCEAL9 TCN1 TCP11L2 TDP2 TET2 TEX2 TGFA TGM1 TGM3 TGM6 THAP9 TIAM1 TIGAR TIPIN TM4SF1 TM4SF19 TM7SF2 TMC5 TMCC1 TMED5 TMEM125 TMEM165 TMEM171 TMEM33 TMEM45B TMEM86A TMPRSS11D TMPRSS13 TMPRSS4 TNFAIP8 TNFSF10 TNIP1 TNIP3 TOP1 TPST2 TPT1 TPX2 TRAF3IP2 TRAM1 TREM1 TREX2 TRIM21 TRIM22 TRIM38 TRIM69 TRPS1 TRPV3 TSPAN6 TST TTC39A TWF1 TXNRD1 TYMP UACA UBA6 UBE2D3 UBE2E2 UBE2G1 UBE2H UBE2I UBE2L6 UBE2M UEVLD UGCG UGP2 UGT1A7 UGT1A8 UNC93A UPP1 USO1 USP18 USP2 USP38 VDAC1 VEGFA VN1R2 VNN1 VSIG10L VSNL1 VTI1A VWA3A VWF WARS1 WASL WDR1 WDR45 WDR53 WFDC12 WNT5A WRAP73 WWTR1 XAF1 XDH XKRX YIF1B YOD1 YWHAZ ZC3H12A ZC3H13 ZDHHC13 ZDHHC21 ZFAND2A ZFAND6 ZMPSTE24 ZNF267 ZNF410 ZNF426 ZNF589 ZNF607 ZNF763 ZNF800 ZSCAN31 ZSWIM4 ZWILCH
Column: srep22745-s5.xls-a-Table_S4_Analysis_of_upregulated_genes_common_to_PLvsC_and_PLvsPN_group-wise_comparisons_intersection_with_DAVID
Caption: Supplementary dataset 4

Genes (450): ABCA12 ABCC1 ABCD3 ACP3 ACP7 ADAM23 ADAMDEC1 ADAP1 ADAP2 ADGRL2 AGTRAP AIG1 APIP APOBEC3A APOBEC3B APOL2 APOL4 APOL6 ARAP2 ARL11 ATG9B ATP12A ATP13A4 ATP1B1 ATP2C1 ATP6V1H B3GNT5 BCL2A1 BDH1 C17orf67 C1orf54 CALML3 CARD6 CASP1 CASP10 CASP5 CASP8 CCL20 CCL3 CCL4 CCL8 CCNB1 CD274 CD68 CDC42 CDC50A CDC6 CDH26 CDH3 CEACAM5 CEACAM6 CFB CFLAR CH25H CHRNA9 CIAPIN1 CLCA2 CLDN17 CLDN7 CLIP1 CMKLR2 CNFN CNNM4 CPA4 CPEB4 CPPED1 CPT1C CREBZF CRISP3 CSNK1A1 CST7 CSTA CTSA CTSB CTSC CTSD CTSL CWH43 CXCL1 CXCL11 CXCL13 CXCL8 CXCR2 CYLD CYP2C18 CYP2E1 CYP4F2 CYP4F22 CYP4F8 DCUN1D1 DDX21 DDX60 DDX60L DHRS9 DNAJC15 DNPEP DOCK8 DSC2 DTX3L EHF EIF5B ELF3 ELF5 ELK3 ELOVL4 ENDOU ENTPD7 EPGN EPHA4 EPHX3 EREG ESYT3 ETHE1 FASTKD1 FAXDC2 FBXO45 FBXW11 FCGR3A FETUB FFAR2 FKBP9 FLVCR2 FMO2 FOSL2 FPR1 FPR3 FUT2 FUT3 FXYD5 GABPA GABRA4 GALNT6 GBA1 GBP1 GBP3 GBP4 GBP6 GDA GDPD3 GK GLUL GPR137B GPR15LG GPR183 GPR68 GRAMD1C GRHL1 GSDMA GTPBP2 GZMA GZMB H1-1 H2BC11 H2BC18 H2BC9 H4C16 HAS3 HEPHL1 HERC6 HJURP HK2 HM13 HMGN5 HNRNPA3 HNRNPL HPSE HSD17B2 HSPA13 HSPA4L HTR3A IFI27 IFIH1 IFITM1 IGFL1 IKBKE IL23A INA IPPK IRF7 IVL KCNJ15 KIF20B KLK10 KLK11 KLK13 KLK6 KLK8 KLK9 KLRB1 KRT17 KRT37 KRT6A KRT6B KRT6C KRT7 KRT73 KRT75 KRT78 KRT79 KRTDAP LAIR2 LCE3A LCE3C LCE3D LCE3E LCN2 LIPM LNX1 LPXN LRG1 LRP10 LRRC20 LRRC8B LYAR LYPD5 MANF MANSC1 MAPK6 MARCHF5 MAST4 ME1 MECOM MELK MFHAS1 MIA2 MID1 MMP12 MPHOSPH10 MPHOSPH6 MPZL2 MRPL35 MRPL42 MRPS33 MRS2 MTF1 MUCL1 MX1 MX2 MXD1 MYL12B NADSYN1 NDUFC1 NES NIPA2 NLRP10 NLRX1 NOP56 OAS1 OAS2 OAS3 OASL OTUB2 P2RY11 PACC1 PAEP PANK1 PAQR5 PCDH1 PDXK PGAP2 PGK1 PI3 PIGA PIGO PIK3C3 PLA2G2F PLA2G3 PLA2G4D PLA2G4E PLA2G7 PLAT PLBD1 PLGRKT PNLIPRP3 PPT2 PRDM1 PROCR PRPF40A PRSS22 PRSS27 PSG2 PSMA6 PSMB10 PSMB5 PSMC5 PSMD1 PSMD2 PSMD3 PTAFR QSOX1 RAB24 RAB31 RAB4A RAB5A RAC2 RAET1G RASA4 RASAL1 RASSF5 RBBP6 RBM25 RBM47 RBM8A RDH16 REEP4 RER1 RHCG RHEX RIGI RND1 RNF139 RNF222 RNF31 RPL17 RPL34 RPL37 RPL7A RPS6KA4 RPTN S100A12 S100A2 S100A7 S100A7A S100A8 S100A9 S100P SCD SCNN1D SDR42E1 SEC11C SEL1L SERPINA3 SERPINA9 SERPINB1 SERPINB13 SERPINB3 SERPINB4 SERPINB7 SERPINB9 SF3B3 SGK1 SGK2 SLAMF7 SLC15A1 SLC16A10 SLC16A6 SLC19A3 SLC25A44 SLC38A1 SLC39A6 SLC4A11 SLC5A1 SLC6A14 SLC71A1 SLC7A11 SLC7A5 SLC7A8 SOX7 SPINK6 SPINK7 SPNS2 SPRR1A SPRR1B SPRR2A SPRR2B SPRR2D SPRR2E SPRR2F SPRR2G SPRR3 SPRR4 SPTLC2 SRD5A3 SRP68 SRXN1 ST6GALNAC1 STARD4 STEAP3 STEAP4 SUCO SUMO3 SURF4 TANGO6 TEX2 TGFA TGM1 THAP9 TM4SF1 TM4SF19 TM7SF2 TMC5 TMCC1 TMED5 TMEM125 TMEM165 TMEM171 TMEM33 TMEM45B TMEM86A TMPRSS11D TMPRSS13 TMPRSS4 TNFAIP8 TPST2 TPX2 TREM1 TREX2 TRIM21 TRIM22 TRIM38 TRIM69 TRPS1 TRPV3 TSPAN6 UBA6 UBE2D3 UBE2E2 UBE2G1 UBE2H UBE2I UBE2L6 UBE2M UEVLD UNC93A USP18 USP2 USP38 VN1R2 VSNL1 VWA3A WARS1 WFDC12 XAF1 XKRX YIF1B YOD1 ZC3H12A ZC3H13 ZDHHC21 ZFAND2A ZFAND6 ZNF267 ZNF410 ZNF426 ZNF589 ZNF607 ZNF763 ZNF800 ZSCAN31 ZSWIM4
Column: srep22745-s5.xls-a-Unnamed_30
Caption: Supplementary dataset 4

Genes (199): AAMDC ABCA5 ACKR1 ADH1B ADRB2 AGR3 ANKRD33B ANKRD50 AP1B1 APOD APOE ARHGEF26 ASPA BGN BMPR2 BTBD16 BTC BTN3A1 C10orf67 C14orf132 C3 C5orf46 CAB39L CAV1 CCDC14 CCL27 CCND1 CDON CFAP300 CFH CLDN8 CLEC3B COBL COL14A1 COL17A1 COL1A2 COL21A1 COL27A1 CRABP1 CRIM1 CRIP1 CXCL12 CXCL14 CYB561A3 CYBRD1 CYP39A1 DAAM1 DCN DHX15 DMD ECM2 ELMO2 EMX2 EPB41L4B ESYT2 ETV7 EVI5 FAM107A FAM13A FAM156A FAM76A FAR1 FBLN1 FGGY FILIP1L FKBP5 FMOD FXYD6-FXYD2 GAS1 GATA3 GJB4 GLT8D2 GPRC5C HBA2 HELZ HMGB1 HPGDS HSD11B1 IGFBP5 IL11RA IL17RE IL33 INSYN2A ISLR ITM2A JAM3 KCTD12 KIT KLF9 KLK1 KRT31 KRT77 LAMA3 LAMB4 LAMC2 LAMTOR4 LCE5A LMCD1 LRP4 LRPPRC LSP1 LYPD6B LYST MAGED1 MAGI1 MAMDC2 MCF2L MEGF6 MFAP4 MIA MITF MMP2 MOSPD2 MXRA5 NAALADL2 NCOA4 NDFIP2 NFIX NINJ1 NISCH NR1D1 NR1I3 NRN1 NTM OGA OLFML3 ORAI1 PAMR1 PATJ PCM1 PDE4DIP PDGFRA PDGFRB PHF3 PHYHD1 PHYHIP PKD1 PLLP PLPP3 PMP22 POSTN PPFIBP2 PPM1A PPM1M PRELP PSCA RAI14 RBPJ RCN3 RETREG1 RGMB RIN1 SAPCD1 SDC2 SELENOM SERP1 SERPINB7 SETD2 SGPL1 SLC35B2 SNCG SNX18 SORBS1 SOX6 SPAG1 SPOUT1 SPSB1 SYNE1 SYT8 TACC1 TACC2 TCTN2 TGFBI THSD4 TIMP3 TNNT1 TNS1 TNS4 TPPP TSC22D3 TTC21B TTC38 TUT4 TYSND1 UGT3A2 VGLL3 WEE1 WNT7B ZBTB20 ZNF141 ZNF260 ZNF274 ZNF320 ZNF415 ZNF43 ZNF652 ZNF677 ZNF703 ZNF880
Column: srep22745-s5.xls-b-Table_S4_Analysis_of_downregulated_genes_common_to_PLvsC_and_PLvsPN_group-wise_comparisons_intersection_with_DAVID
Caption: Supplementary dataset 4

Paper: PMC4792137 (part 4 of 7)
